Paper: PMC6376954
Gene lists read by software from the paper's tables and supplementary files (Rummagene). Names were converted to human gene symbols, whatever the organism studied; row order is not kept.

Column: fnmol-12-00022.nxml--Gene; Table_1.XLSX-1_GWAS_EduYears-Supplementary_Table_1_Association_results_for_the_independent_SNPs_that_reached_genome-wide_significance_P_5_10-8_in_the_pooled-sex_GWAS_of_EduYears; Table_1.XLSX-2_COJO_EduYears-Supplementary_Table_2_Association_results_for_SNPs_that_reached_genome-wide_significance_P_5_10-8_in_COJO_Analysis_of_the_pooled-sex_EduYears_analysis; Table_1.XLSX-3_MTAG_EduYears-Supplementary_Table_3_MTAG_Association_Results_for_SNPs_that_reached_genome-wide_significance_P_5_10-8_in_the_pooled-sex_GWAS_of_EduYears; Table_1.XLSX-4_MTAG_Math_Ability-Supplementary_Table_4_MTAG_Association_Results_for_Self-Reported_Math_Ability_N_564_692; and 3 more
Caption: 5 × 10−8 in the primary GWAS which used educational attainment as a phenotype (**Table 1**)  Genetic association results for phosphodiesterase (PDE) genesPDE1APDE1BPDE1CPDE2APDE3APDE3BPDE4APDE4BPDE4CPDE4DPDE5APDE7APDE8APDE8BPDE9APDE10A
Genes (16): PDE10A, PDE1A, PDE1B, PDE1C, PDE2A, PDE3A, PDE3B, PDE4A, PDE4B, PDE4C, PDE4D, PDE5A, PDE7A, PDE8A, PDE8B, PDE9A

Column: Table_1.XLSX-8_Candidate_Genes-Supplementary_Table_8_Association_results_for_the_independent_SNPs_that_reached_genome-wide_significance_P_5_10-8_in_the_pooled-sex_GWAS_of_EduYears
Caption: The complete data listings extracted from the SSGCA and 23andMe study are presented in **Supplementary Tables S1–S6**  Click here for additional data file
Genes (13): ACHE, APOE, APP, C4A, C4B, CHAT, CHRNA7, CREB1, CREBBP, DISC1, FMR1, GRM5, HTR6
